Source: Rummagene, which extracts columns of genes from supplementary tables. Genes are given as human symbols even where the study used another organism, and not in the table's order.

Genes (96): ACYP2, AFF2, ALDH5A1, ALOX5, APBB2, ASB13, AUTS2, BACH2, BCL7A, BFSP2, BMP7, BRWD1, CDK14, CHD3, CORO2B, CUX1, CYP39A1, DAAM1, DDX3Y, DEF8, DET1, DGKD, DIP2C, E2F5, EAF2, EIF1AY, EIF2AK3, FADS3, FHOD3, GCHFR, GNG7, HIP1R, HMCES, HRK, HS2ST1, IGLL1, IRS1, JCHAIN, KANK1, KANK2, KCNK12, KDM5D, LCMT2, LEF1, LRIG1, LTBP1, METAP2, MME, MYBL1, N4BP3, NEIL1, OGG1, PATZ1, PAWR, PCDH9, PEG10, PEX5, PHLPP1, PRKCA, RAD17, RADX, RAPGEF5, RFC1, RGCC, RHOBTB2, RNFT2, RNGTT, RPS4Y1, SERINC5, SGCE, SH2B2, SLC35E3, SNTA1, SPAG16, SPRED2, SSBP2, STS, SUGCT, TASOR2, TCEA2, TCL1A, TCL1B, TNFRSF17, TNFSF8, TNKS, TPCN1, TPD52, TUBB2A, TUBB2B, UBE2J1, UCHL1, USP9Y, VPREB3, WDR19, YPEL1, ZCCHC14
Column: 13073_2019_637_MOESM4_ESM.xlsx-Module_A-Symbol
Caption: expression profile (Additional file 1: Figure S5; for lists of genes, see Additional file **4**)  Lists of genes for each of the spot modules. (XLSX 256 kb)

Genes (209): ABI2, ACACA, ACKR4, ACP6, ACTR3B, ADISSP, AIRIM, AKAP1, ALKBH4, ALMS1, ANKRD26, ARIH2, ARMC6, ARMC9, ATP1A3, ATP5MJ, B4GALT2, C17orf75, CARM1, CBX5, CBX8, CCDC85B, CCDC86, CDK5RAP1, CELSR2, CEP152, CEP70, CEP72, CEP85, CEP97, CIT, CLGN, CLPP, CLUH, COA7, COQ7, CORO7-PAM16, CUX2, CXXC4, DBN1, DCUN1D2, DDX11, DDX49, DDX54, DHX30, DHX34, DMC1, DNAAF5, DNMT3B, DPH2, DUS4L, DUT, DYRK3, EIF2B5, EIF5A, ELK4, ELOVL6, ENDOG, ENOSF1, EXOSC2, EXOSC7, FANCA, FBXL18, FBXO41, FKBP4, FOXK2, FUBP1, FZD3, GAREM1, GCFC2, GCN1, GCSH, GJC1, GNL2, GNL3, GPER1, GPLD1, GSS, GTF2F2, GTPBP3, H4C14, HBEGF, HCFC1, HDDC2, HDHD5, HELLS, HIC2, HNRNPD, HRAS, HSD17B6, INHBE, IQCB1, ITGB3BP, KCNH2, KCNN3, KDM1A, KNOP1, KNTC1, LARP1, LDB3, LRP8, LTBP1, LZTS1, MACIR, MED25, MIEF1, MLLT11, MORC2, MPHOSPH10, MRGBP, MRPL2, MRPL28, MTAP, MTCL1, MYL4, MZB1, NDUFB7, NOAZFP, NR2F6, NSD2, NSG1, NTF3, NUDC, NUP188, NUP62CL, NXT1, ORC6, PAICS, PCLAF, PDCD2, PDZRN4, PIN1, PLS1, POLD1, POLQ, POLR1G, POLR3G, PPIP5K1, PPT2, PRDM10, PRDM13, PRELID3A, PRKAR1B, PRKCA, PRKCI, PSMC3IP, PTDSS2, QTRT1, RAD51, RAD51B, RAE1, RBFA, RBFOX2, RNF126, RPGRIP1L, RPS21, RSRC1, SATB2, SETMAR, SF3B3, SGTA, SIKE1, SLC16A1, SLC25A23, SLC25A37, SLC26A6, SLC29A2, SLC3A2, SLIT1, SLITRK5, SMARCA4, SMC3, SNAPC4, SNRPA1, SOX11, SPTBN2, SSX2IP, TAF4B, TAF5, TCF3, TCOF1, TERT, TEX10, TIMCC, TIMELESS, TIMM44, TMEM161A, TMEM231, TMEM97, TOMM34, TPGS2, TRIM24, TRIM9, TSFM, TULP3, UBAP2L, UBIAD1, VWA8, WIZ, WRAP53, WRN, XPNPEP3, XRCC3, XYLB, YEATS4, ZFP69B, ZNF215, ZNF473, ZSCAN5A
Column: 13073_2019_637_MOESM4_ESM.xlsx-Module_B-Symbol
Caption: expression profile (Additional file 1: Figure S5; for lists of genes, see Additional file **4**)  Lists of genes for each of the spot modules. (XLSX 256 kb)

Genes (207): ABCE1, ABCF2, ACP3, ADNP2, AFG2B, AGTPBP1, AIMP2, ALG8, AMMECR1, AP1AR, AP1S1, ARG2, ATAD5, ATP5MC1, B4GALT6, BCAT2, BMS1, BORA, BZW2, CAMKMT, CCT6B, CD70, CDCA4, CDK8, CENPI, CHAF1A, CHKA, CHRNA5, CHUK, CKAP5, CLPB, CLPX, COG8, COQ2, COQ3, CPAP, CSPP1, CTH, CYP51A1, DBN1, DDN, DDX56, DKC1, DLST, DMAC2L, DOLPP1, DPH5, E2F3, EEF1E1, EFCAB11, EMC1, ENO3, EXOSC8, FABP6, FANCG, FASTKD1, FH, GCAT, GDF11, GLMN, GNAS, GNB3, GPHRA, GRPEL1, GRWD1, GSPT1, GTF2H2, GTPBP4, H2AX, H3C8, H4C12, HEATR3, HK2, HMGA1, HMGXB4, HOMER1, HSD17B6, HSPA14, HSPA9, HSPD1, IDH3A, IFRD2, IMPDH2, INTS13, IPO5, ISG20L2, ISOC2, KLHL18, KPNA3, KPTN, LDHC, LRPPRC, MACROD1, MAK16, MAPKAPK5, MCM2, MCM7, METTL1, MNX1, MRPL44, MRPS12, MRPS18A, MRPS30, MTERF3, MTHFD1, MTIF2, MTX1, NAA35, NARS2, NCAPD3, NCAPG, NCKIPSD, NDUFAF4, NETO2, NIPA2, NLRP2, NMU, NOC2L, NOC3L, NOLC1, NRGN, NTAQ1, NUDC, NUP155, NUP205, PA2G4, PAK1IP1, PARP2, PAXIP1, PDS5A, PFKM, PIAS2, PIGA, PMAIP1, PMM2, POLD2, POLR2H, POLR3E, PRIM1, PSME4, PUM3, PUS1, QSER1, RABEPK, RABGGTB, RAD1, RALA, RBBP8, RFC4, RIBC2, RINT1, RNMT, RPL39L, RPP40, RUVBL2, SACS, SARS2, SBNO1, SCD, SDHAF3, SERF2, SFPQ, SFXN1, SLC12A2, SLC25A12, SLC25A13, SLC25A17, SLC25A22, SLC37A4, SLC39A4, SLC5A6, SLC7A1, SLC7A5, SLCO4A1, SNAPC4, SNRPD1, SRD5A1, SRPK1, SSRP1, SUPV3L1, SYNCRIP, TARBP2, TBCE, TCERG1, TDG, TEAD4, TEX30, TGS1, TMEM160, TOE1, TPP2, TRAP1, TRIT1, TTF2, TTLL5, UQCRB, URB1, UTP20, UTP25, WDR12, WDR74, WRAP53, XPO4, XPOT, YBX3, YRDC, ZNF473
Column: 13073_2019_637_MOESM4_ESM.xlsx-Module_C-Symbol
Caption: expression profile (Additional file 1: Figure S5; for lists of genes, see Additional file **4**)  Lists of genes for each of the spot modules. (XLSX 256 kb)

Genes (819): AARSD1, AASDHPPT, ABCF2, ACACA, ACAT2, ACOT7, ACYP1, ADISSP, AFG3L2, AGBL5, AGO2, AHCY, AICDA, AIFM1, AK2, AKAP1, AKR7A2, AKR7A3, ALDH5A1, ALDH6A1, ALG3, ALMS1, ANAPC1, ANAPC15, ANKRD17, ANP32A, ANP32E, AP1S1, AP4M1, APOOL, ARHGAP11A, ARHGAP19, ARIH2, ASF1A, ASF1B, ASNS, ASPM, ATAD2, ATAD3A, ATP6V0A2, ATP6V1C1, AUNIP, AURKA, AURKB, AVEN, BAG1, BAG2, BAZ1B, BBS7, BCAT1, BCCIP, BCKDHB, BCS1L, BDH1, BIK, BIRC5, BLM, BLMH, BLTP2, BMPR1A, BNIP3, BOP1, BRCA1, BRCA2, BRCC3, BRIP1, BRIX1, BUB1, BUB1B, BYSL, C12orf43, C16orf95, C1QBP, C3orf52, C9orf40, CAD, CAMSAP1, CAND1, CBX5, CCDC51, CCDC88A, CCDC88C, CCNA2, CCNB1, CCNB2, CCNE1, CCNE2, CCNF, CCNJ, CCP110, CCT2, CD320, CDC20, CDC23, CDC25A, CDC25C, CDC45, CDC6, CDC7, CDC73, CDCA3, CDCA8, CDK1, CDK5, CDKN2A, CDKN2C, CDKN3, CDT1, CELF1, CENPA, CENPE, CENPF, CENPM, CENPN, CENPQ, CENPS, CENPU, CENPX, CEP43, CEP55, CEP76, CEP83, CFAP298, CFDP1, CHAF1A, CHAF1B, CHEK1, CHEK2, CHKA, CHTOP, CISD1, CKS2, CLN6, CMAS, CNOT3, CNOT9, COPS7B, COQ7, COX11, COX15, CPSF6, CPT2, CRYBB2, CSE1L, CSNK2A3, CSTF1, CSTF2, CTNNAL1, CTPS1, DARS2, DBF4, DCAF17, DCLRE1B, DCXR, DDI2, DDX10, DDX19A, DDX28, DDX49, DDX52, DENND1A, DEPDC1, DESI2, DGUOK, DHCR24, DHCR7, DHFR, DHODH, DHRS11, DHX34, DIMT1, DKC1, DLAT, DLGAP5, DNA2, DNAAF2, DNAJC12, DNAJC6, DNAJC8, DNAJC9, DNMT1, DNPEP, DONSON, DSCC1, DSN1, DTL, DTWD1, DTYMK, DUS4L, DUSP14, DUT, DYNC2LI1, E2F1, E2F2, E2F3, E2F6, E2F8, EBNA1BP2, ECI1, ECT2, EEF2KMT, EFL1, EIF3J, EIF4E, EIF5A, EIF5B, ELOA, EMC9, EPM2A, ERAL1, ERCC2, ERCC6L, ERI2, ERI3, ESPL1, ETFDH, EWSR1, EXO1, EXOSC2, EXOSC4, EXOSC5, EZH2, FAF1, FAIM, FAM216A, FAM86B1, FANCA, FANCE, FANCI, FARSA, FASN, FASTKD3, FASTKD4, FBXO11, FBXO5, FDX1, FEN1, FH, FIRRM, FKBP4, FKBPL, FLAD1, FOXM1, FOXRED2, FTSJ1, FXN, G3BP1, GABPB1, GALE, GALK1, GAMT, GANAB, GART, GATB, GCAT, GCN1, GCSH, GEMIN2, GEMIN4, GEMIN6, GGCX, GGH, GID4, GINS1, GINS2, GINS3, GINS4, GMNN, GNAZ, GNB1L, GPALPP1, GPD1L, GPN2, GPS1, GPSM2, GRPEL1, GRSF1, GSPT1, GSR, GTF2H1, GTF2H4, GTF2IRD1, GTSE1, GUF1, H3C2, H3C7, H4C3, HADH, HAUS7, HBS1L, HIBCH, HIKESHI, HILPDA, HINFP, HIRA, HJURP, HMBS, HMGA1, HMGB3, HMGCR, HMGN5, HMGXB4, HMMR, HNRNPCL1, HNRNPL, HPS4, HS2ST1, HSPA4, HSPA9, HSPBP1, HSPD1, HSPH1, HTATSF1, IDH3A, IDH3B, IFT25, IFT56, IFT81, IGF2BP3, ILF2, ILF3, IMPA2, INCENP, ING1, ING2, INSIG1, INTS14, INTS7, INVS, IPO5, IPO7, JMJD4, KATNB1, KEAP1, KIAA0040, KIF11, KIF14, KIF15, KIF18A, KIF18B, KIF20A, KIF20B, KIF22, KIF23, KIF2A, KIF2C, KIF4A, KIFC1, KLHDC4, KLHL23, KLHL7, KNOP1, KREMEN2, L2HGDH, LARP4, LARS2, LDAH, LIAS, LIG1, LIG3, LMNB2, LOC102724159, LONP1, LRFN4, LRP8, LRRC42, LSM4, LSM5, MAD2L1, MAGOHB, MAPK12, MAST2, MAZ, MBD3, MCAT, MCCC2, MCM10, MCM4, MCM5, MCM7, MDC1, MDH2, MDM2, ME2, MECR, MED20, MED24, MED27, MEF2B, MELK, MEST, METTL13, METTL2A, MEX3D, MIEF1, MIPEP, MIS18A, MKI67, MLH3, MLLT10, MLST8, MMACHC, MNAT1, MNS1, MORC2, MPHOSPH9, MPI, MRE11, MRM1, MRPL13, MRPL16, MRPL19, MRPL39, MRPL4, MRPL46, MRPL58, MRPS12, MRPS15, MRPS17, MRPS18A, MRPS18B, MRPS2, MRPS31, MRPS34, MRS2, MRTO4, MSH2, MSH3, MSH6, MTAP, MTF2, MTFR1, MTOR, MTPAP, MYB, MYBBP1A, MYBL2, MYC, NASP, NCAPD2, NCAPG, NCAPG2, NCAPH, NCAPH2, NCBP1, NCBP2, NCLN, NDC1, NDC80, NDUFAF1, NDUFS1, NDUFS8, NEIL3, NEK2, NEK4, NEMP1, NET1, NFS1, NFYB, NFYC, NKAPD1, NLE1, NME1-NME2, NOC4L, NOLC1, NOP14, NOP16, NOP56, NPM3, NPRL3, NSD2, NSDHL, NT5DC2, NTHL1, NUDT15, NUDT6, NUFIP1, NUP107, NUP133, NUP62, NUP85, NUP98, NUSAP1, NUTF2, OBI1, ODF2, OIP5, OPA1, ORC1, ORC2, ORC5, OTUB1, PA2G4, PAFAH1B3, PAICS, PALB2, PALS1, PAQR3, PARP2, PARPBP, PAWR, PBK, PCCB, PCLAF, PCNA, PCNX4, PDCD11, PDE4A, PDHA1, PDS5A, PDSS1, PEG10, PES1, PEX3, PFAS, PFDN6, PFKP, PGAP2, PHGDH, PIAS2, PIAS4, PIDD1, PIGF, PIGN, PITX1, PKMYT1, PKP4, PLA2G12A, PLAA, PLAGL2, PLK1, PLK4, PNMA8A, POLA1, POLA2, POLD3, POLE, POLE2, POLE3, POLR1C, POLR2L, POLR3B, POLR3G, POLRMT, POP1, POP7, PPAN, PPAT, PPCDC, PPIE, PPIF, PPM1D, PPP2R1B, PPP2R3B, PPP3CB, PPP3R1, PPP5C, PPRC1, PRC1, PRCC, PREPL, PRIM2, PRKAR2B, PRKCI, PRKDC, PRMT2IP, PRMT3, PRMT5, PRMT7, PRPF31, PRPF40A, PRR3, PSAT1, PSMC3, PSMC3IP, PSME3, PSMG1, PSPH, PSRC1, PTCH1, PUS7, PYCR3, QDPR, RACGAP1, RAD1, RAD50, RAD51, RAD51AP1, RAD51B, RAD51C, RAD51D, RAD54B, RAD54L, RANBP1, RANGAP1, RASAL1, RBL1, RBM12, RBM14, RBM28, RCC1, RECQL4, REXO4, RFC1, RFC2, RFC3, RFC5, RFWD3, RFXAP, RIDA, RIF1, RIMS3, RIOX2, RITA1, RLIG1, RMI1, RNASEH2A, RNF8, RNFT2, RNPS1, RPA1, RPE, RPEL1, RPL23, RPUSD2, RRM1, RRM2, RRP1, RRP12, RRP15, RRP7A, RRP8, RRP9, RUVBL1, RXYLT1, SAC3D1, SAFB, SAP30, SART3, SCAMP1, SCARB1, SCD, SCRIB, SEC23IP, SEH1L, SEPHS1, SERBP1, SET, SHCBP1, SHMT1, SHMT2, SIGMAR1, SIVA1, SKA1, SKIC8, SKP2, SLC16A1, SLC19A1, SLC19A2, SLC25A32, SLC27A5, SLC29A1, SLC2A5, SLC35D1, SLC37A4, SLC39A14, SLC43A1, SLC7A1, SMARCA4, SMARCA5, SMARCC1, SMC2, SMC3, SMIM8, SNAPC1, SNAPC3, SNRNP25, SNRNP40, SNRPD1, SPAG5, SPC25, SPDL1, SPHK2, SPTSSA, SQLE, SRD5A1, SRM, SRP72, SRPK1, SRSF1, SS18, SSRP1, SSX2IP, ST14, STAU1, STAU2, STIL, STMN1, STS, SUV39H1, SYMPK, SYNCRIP, TACC3, TACO1, TADA2A, TAF1B, TARS2, TBC1D31, TBCCD1, TBCE, TCF3, TCP1, TECR, TEDC2, TEFM, TFAM, TFB2M, TFDP1, TFDP2, TFR2, TGDS, TGFBRAP1, TGS1, THG1L, THOC6, THOP1, TIMM10, TIMM23, TIMM44, TIMM8A, TIPIN, TK1, TKFC, TMA16, TMCO6, TMEM106C, TMEM135, TMEM177, TMEM38B, TMEM97, TMPO, TNPO2, TOMM22, TOP2A, TPI1, TPX2, TRABD, TRAF4, TRAIP, TRIB3, TRIM27, TRIP13, TRMT11, TRMT2A, TROAP, TSEN2, TSFM, TSR1, TTC27, TTI1, TTI2, TTK, TTLL12, TTLL4, TUBB2A, TUBG1, TUBGCP4, TWNK, TYMS, UBAP2, UBE2C, UBE2M, UBE3A, UBFD1, UBXN8, UCHL5, UCK2, UPF3B, URB2, USP1, USP13, USP46, UTP11, VARS1, VRK1, WARS2, WASF1, WBP4, WDCP, WDHD1, WDR18, WDR3, WDR43, WDR46, WDR62, WDR76, WEE1, XPNPEP1, XRCC4, YARS2, YWHAE, ZBED4, ZBTB48, ZDHHC13, ZMYM4, ZNF174, ZNF22, ZNF232, ZNF282, ZNF576, ZNF589, ZNF593, ZNF787, ZNF804A, ZNF93, ZNHIT6, ZNRD2, ZWILCH, ZWINT
Column: 13073_2019_637_MOESM4_ESM.xlsx-Module_D-Symbol
Caption: expression profile (Additional file 1: Figure S5; for lists of genes, see Additional file **4**)  Lists of genes for each of the spot modules. (XLSX 256 kb)

Genes (91): ABTB2, ACOX3, ACTG2, ADA, ADAM8, ADCY3, AGFG2, AMDHD2, ARNT2, ASMT, ATF5, BCL2L1, BID, C21orf91, CACNA1D, CCR10, CHN2, COL9A2, CREM, CTPS2, CYB5R2, DGKG, DMD, DUSP2, EHD1, EHHADH, ENO2, EPB41L4B, EPHB1, ETV5, FAM50A, FDXR, FHOD1, FOXG1, GALNT14, GALNT6, GATM, GGTLC1, GMDS, GRAMD1B, GRHPR, H2AB1, HOXA1, HOXA10, HOXA5, IGSF3, IL17RB, IL21R, INPP5J, ITPR2, JADE3, LOXL2, LRRC32, LTA, MAGEB1, MAGEB2, MAP3K7CL, MET, MOCOS, MORC4, MYO1D, MYO7A, NAB1, NEDD4L, NFKB2, NUDT4, NXT2, OPLAH, PIM1, PIM2, PPFIBP2, PRAME, RAB33A, RASGRF1, RHEX, RNF121, RSPH14, SEMA4A, SERPINB8, SLC16A4, STK3, TESC, TLE4, TMPRSS6, TP53I3, TP63, TRPM4, UGT2B17, VASP, VAV2, VOPP1
Column: 13073_2019_637_MOESM4_ESM.xlsx-Module_E-Symbol
Caption: expression profile (Additional file 1: Figure S5; for lists of genes, see Additional file **4**)  Lists of genes for each of the spot modules. (XLSX 256 kb)

Genes (216): ADAMDEC1, AIF1, ALDH1A1, AOAH, APOC1, APOE, BATF, BCL2A1, BHLHE40, BHLHE41, BLVRA, C1QA, C1QB, C1orf54, C2, C3AR1, CAPG, CCL18, CCL19, CCL2, CCL3, CCL4, CCL5, CCL8, CCR5, CD14, CD163, CD2, CD3D, CD4, CD44, CD8A, CEBPA, CEBPD, CFLAR, CHI3L1, CHIT1, CHST2, CLIC2, CLU, COL8A2, CPVL, CRTAM, CSF1R, CST3, CST7, CSTA, CTSB, CTSD, CTSL, CTSW, CXCL10, CXCL11, CXCL12, CXCL13, CXCL9, CXCR3, CXCR6, CYBB, DAPK1, DBNDD2, DNASE2, DOCK4, DPYD, DRAM1, EBI3, ENPP2, ENTPD1, EPB41L3, FAS, FASLG, FCER1G, FCGR3A, FGL2, FLVCR2, FPR1, FRMD4B, FYB1, GBP1, GBP2, GIMAP4, GIMAP5, GIMAP6, GLUL, GNLY, GPNMB, GPR137B, GPR171, GPX3, GZMA, GZMB, GZMH, GZMK, HCK, HMOX1, HNMT, HSD11B1, ICAM1, IDO1, IFI27, IFI35, IFIT3, IFNG, IGSF6, IL10RA, IL13RA1, IL18, IL21R, IL2RA, IL2RB, IL32, ITGB2, JAK2, KCNMA1, KCTD12, LAG3, LAIR1, LCP2, LGALS3, LGALS3BP, LILRA6, LILRB1, LILRB2, LILRB4, LYZ, MAFB, MARCKS, MARCO, MDFIC, MMP12, MMP9, MNDA, MRC1, MS4A4A, MS4A6A, MT1E, MT1H, MVP, MYOF, NCF2, NFKBIE, NIBAN1, NKG7, NOD2, NPL, NR1H3, NUPR1, OPTN, P2RY13, PHACTR2, PLA1A, PLA2G2D, PLA2G7, PLAAT4, PLBD1, PLSCR1, PLTP, PLXND1, PRF1, PSTPIP2, PTGER2, PTGER4, RAB31, RARRES1, RASSF4, RBM47, RDX, RGL1, RNF130, RTP4, S100A11, S100A8, S100A9, SAMSN1, SCARB2, SDC3, SDC4, SECTM1, SERPINA1, SERPING1, SIGLEC1, SIRPA, SLAMF8, SLC15A3, SLC16A3, SLC1A3, SLC31A2, SLCO2B1, SMCO4, SMPDL3A, STAT1, TCN2, TFEC, TGM2, THEMIS2, TLR2, TLR4, TLR8, TMEM140, TMEM176A, TMEM176B, TNFAIP2, TNFRSF1B, TNFRSF9, TNFSF10, TNFSF12-TNFSF13, TRAF1, TSPAN4, TYMP, TYROBP, UBD, VAMP5, VCAM1, VNN1, VSIG4, ZBED2
Column: 13073_2019_637_MOESM4_ESM.xlsx-Module_F-Symbol
Caption: expression profile (Additional file 1: Figure S5; for lists of genes, see Additional file **4**)  Lists of genes for each of the spot modules. (XLSX 256 kb)

Genes (229): A2M, ACKR3, ACTA2, ACTN1, ADAM12, ADAMTS1, ADGRF5, ADGRL4, AEBP1, AKAP12, ALDH1A3, ANGPTL2, ANXA1, APP, ASPN, BGN, C1R, C1S, C3, C5AR1, CALCRL, CALD1, CAV1, CAV2, CAVIN1, CAVIN3, CCN1, CCN2, CD34, CD9, CD93, CDH11, CDH5, CEMIP, CFH, CFI, CNN3, COL15A1, COL16A1, COL18A1, COL1A1, COL1A2, COL3A1, COL4A1, COL4A2, COL5A1, COL5A2, COL6A1, COL6A2, COL6A3, COLEC12, COMP, COX7A1, CRISPLD2, CTSK, CYP1B1, DAB2, DCN, DDAH1, DEPP1, DKK3, DLC1, DPT, DPYSL3, DST, EDNRA, EFEMP1, EFEMP2, EMILIN1, EMP1, EMP2, EPAS1, EPS8, FAM114A1, FAP, FAT1, FBLN1, FBN1, FERMT2, FGFR1, FHL2, FILIP1L, FMOD, FN1, FOS, FSTL1, FXYD6, GAS1, GFPT2, GJA1, GNG11, GNG12, GREM1, GSN, HDGFL3, HEPH, HIPK1, HSPG2, HTRA1, IER3, IGF2, IGFBP2, IGFBP3, IGFBP4, IGFBP5, IGFBP6, IGFBP7, IL1R1, INHBA, ISLR, ITGAV, ITGB5, JAG1, KCNJ8, KDELR3, KLF4, LAMA4, LAMB1, LAMB2, LAMC1, LAPTM4B, LIMA1, LMNA, LOX, LOXL1, LRRC15, LTBP2, LUM, LXN, MAP1B, MCAM, MFAP5, MGP, MICAL2, MICOS10-NBL1, MMP1, MMP2, MXRA5, MXRA7, MYL9, MYLK, MYO1B, NID1, NID2, NNMT, NOTCH3, NRP1, NUAK1, NXN, OLFML1, OLFML2B, PALLD, PAPSS2, PARVA, PCOLCE, PDGFC, PDGFRA, PDGFRB, PDLIM3, PDLIM4, PDPN, PLAT, PLAU, PLEKHA5, PLOD2, PLPP3, PLS3, PLVAP, PLXND1, PMP22, PON2, POSTN, PPIC, PROS1, PRSS23, PTGIS, PXDN, RAB13, RAI14, RARRES1, RARRES2, RBPMS, RIN2, RNASE1, RND3, SDC2, SELE, SERPINE1, SERPINF1, SERPINH1, SFRP4, SH3BP4, SLC2A10, SNAI2, SNX7, SPARC, SPARCL1, SPP1, SRPX, STAB1, SULF1, TAGLN, TCEAL9, TCIM, TDO2, TGFB1I1, TGFBI, THBS1, THBS2, THY1, TIE1, TIMP1, TIMP3, TJP1, TM4SF1, TMEM45A, TMEM47, TNC, TNS1, TPBG, TPM1, TPM2, TSC22D1, TUSC3, TWIST1, VCAN, VEGFC, VWF, WWTR1
Column: 13073_2019_637_MOESM4_ESM.xlsx-Module_G-Symbol
Caption: expression profile (Additional file 1: Figure S5; for lists of genes, see Additional file **4**)  Lists of genes for each of the spot modules. (XLSX 256 kb)

Genes (84): ABHD14A, AMPD1, ARMCX3, B4GALT3, B9D1, BPNT2, BTD, CADM1, CASP10, CCPG1, CHAC1, CKAP4, CLCC1, CTAG1A, DERL2, DNAJB9, DNAJC1, DNAJC3, EDEM2, ENTPD6, FKBP11, FKBP2, GALNT2, GFPT1, GMPPA, GOLGA2, GOLGB1, HBD, HGF, HSD17B8, HSP90B1, HSPA13, HSPA5, HYOU1, IFNAR2, IP6K1, LAMC1, LPCAT4, MAGT1, MAN2A1, MANF, MLEC, MLLT3, MOSPD1, MYDGF, NOMO3, OGFOD3, PDIA4, PDIA6, PGM3, PPIB, PRDM1, PRDX4, PTP4A3, RPN1, RPN2, RRBP1, RWDD2A, SCAMP5, SDF2L1, SEC14L1, SEC23B, SEC24A, SEC24D, SEC61A1, SEL1L, SIL1, SLC33A1, SLC35B1, SLC39A7, SMPDL3B, SPAG4, SSR3, ST3GAL6, STT3A, TBL2, TMEM184B, TMEM208, TRIB1, TXNDC15, UAP1, UGGT1, WNT5B, YIF1A
Column: 13073_2019_637_MOESM4_ESM.xlsx-Module_H-Symbol
Caption: expression profile (Additional file 1: Figure S5; for lists of genes, see Additional file **4**)  Lists of genes for each of the spot modules. (XLSX 256 kb)

Genes (245): ABCC3, ACKR1, ADGRA2, ADGRG2, ADGRL2, ADH1B, ADIRF, ADRA2A, AKAP7, AKR1C1, AKR1C3, AMOTL2, ANG, ANK2, AOC3, APLNR, AQP1, ARHGAP29, ARHGEF10, ARL4C, BCL11B, BTBD3, C1QTNF1, C1orf115, C2CD2, C4A, C7, CALCRL, CCL21, CCR6, CD1E, CD209, CD247, CD28, CD3E, CD3G, CD40LG, CD6, CD7, CD8B, CD96, CDC42EP4, CDH1, CETP, CH25H, CHN1, CHRDL1, CLDN5, CLEC3B, CLEC4M, CLIP3, CLU, COL14A1, CPE, CR2, CRIP2, CRYAB, CSRP2, CTSF, CX3CR1, CXCL12, CXCL14, CXCL5, DCLK1, DDR2, DNASE1L3, EDNRB, EFNA1, EFNB2, EGFR, EMCN, EPHA3, ERG, ETS2, F13A1, FABP4, FAM13A, FAM171A1, FBLN5, FCER2, FGF13, FHL1, FLRT2, FMO2, FRZB, FYN, FZD4, FZD7, GAS6, GATA3, GEM, GJA4, GNAL, GPRC5B, GRB10, GREM1, GSTM3, GUCY1A1, GZMM, HBA2, HBB, HEY1, HLA-DQB2, HS3ST3B1, HSPB8, ICA1, ICOS, ID1, ID4, IGF1, IGFBP5, IL27RA, IL33, IL6R, IL6ST, IL7R, INPP4B, IPCEF1, ITIH5, ITK, ITM2A, JAM2, KIT, KLF2, KLRB1, LDB2, LDLRAD4, LDLRAP1, LEPR, LGALS2, LHFPL6, LMNA, LPAR1, LPAR6, LPL, LTF, LYVE1, MAF, MAL, MAN1C1, MAOB, MATN2, MEOX1, MEOX2, MFAP4, MFGE8, MMRN1, MMRN2, MTUS1, MYH11, NCKAP1, NDN, NELL2, NFIB, NPY1R, NR2F1, NR2F2, NTRK2, NTS, OBSL1, OLFM1, OLFML2A, PAPSS2, PBX1, PCDHA2, PCOLCE2, PDE2A, PID1, PIK3IP1, PLA2G4C, PLPP1, PLSCR4, PLXDC1, PPP1R12B, PRELP, PRKCH, PRKCQ, PRUNE2, PTPRF, PTPRK, PTPRM, RAI2, RAMP2, RAMP3, RASIP1, RBPMS, RECK, RGS5, RHOB, RNASE4, ROBO1, S100A13, SCARA3, SELENBP1, SELENOP, SELL, SELP, SELPLG, SEMA4C, SEMA5A, SERPINA3, SERPINE2, SH2D1A, SIRPG, SLAMF1, SLC22A3, SLCO2A1, SMAD1, SOCS2, SOD3, SOX18, SPOCK2, SPRY2, ST8SIA1, SVEP1, SVIL, TBC1D4, TCF7, TEK, TFPI, TFPI2, THBD, TIAM1, TMEM204, TMSB15A, TNFRSF11B, TNFRSF21, TNFRSF25, TNFRSF4, TNFSF11, TPSAB1, TPSB2, TRAT1, TSPAN6, TSPYL5, TUSC3, UBASH3A, VWA1, WLS, XCL2, YES1, ZAP70, ZCCHC24, ZFPM2, ZNF423
Column: 13073_2019_637_MOESM4_ESM.xlsx-Module_I-Symbol
Caption: expression profile (Additional file 1: Figure S5; for lists of genes, see Additional file **4**)  Lists of genes for each of the spot modules. (XLSX 256 kb)

Genes (81): ABCA3, ANK3, AQP3, BAZ2B, CALML3, CCL20, CDH3, CLDN4, CLIC3, COX11, CPA3, CRNN, DSC2, DSG3, DSP, ECHDC2, EPHA2, FGFR3, FMO3, FXYD3, GALNT3, GLIPR1, HOPX, HPGD, IGLL5, IL1R2, ITM2C, KLRF1, KRT13, KRT14, KRT15, KRT16, KRT18, KRT4, KRT5, KRT6A, KRT6B, LAMA3, LAMC2, LY6D, MALL, MANSC1, MAP7, NDRG2, NEBL, NR2F1, PERP, PI3, PKP2, PLAC8, PPL, PRODH, PTPRF, RHCG, S100A14, S100A2, S100A7A, S100P, SCEL, SCNN1A, SDC1, SERPINB2, SH3YL1, SMAGP, SOWAHC, SOX9, SPINK5, SPRR1A, SPRR1B, SPRR3, SYNM, TACSTD2, TFF3, TGFA, TGM3, TRIM2, TRIM29, TSPAN13, TSPAN6, TXNIP, ZFP36L2
Column: 13073_2019_637_MOESM4_ESM.xlsx-Module_J-Symbol
Caption: expression profile (Additional file 1: Figure S5; for lists of genes, see Additional file **4**)  Lists of genes for each of the spot modules. (XLSX 256 kb)

Genes (398): ABAT, ABCB1, ABCB4, ABCC10, ACAP1, ACBD4, ADAM19, ADAM28, ADD1, ADRB2, AFF1, AKAP13, AMY2B, ANKRA2, ANKRD12, ANXA11, AP1G2, AREG, ARHGAP12, ARHGAP17, ARHGAP24, ARHGAP4, ARHGAP45, ARHGAP5, ARL4A, ATF7IP, ATG13, ATG14, ATG5, ATG9A, ATM, ATP2A3, AUH, BACH1, BANK1, BBX, BCL2, BEND5, BIN1, BMI1, BSDC1, BTG1, BTN2A1, C11orf21, CA11, CALCOCO1, CALM1, CAPN6, CARD8, CASP8, CAST, CBLB, CBX6, CCS, CD1C, CD1D, CD55, CDC42SE1, CDKN1B, CDKN2D, CELF2, CERK, CHKB, CHL1, CHMP7, CHPF2, CHPT1, CHST15, CIB1, CIRBP, CIRSR, CLCF1, CLCN7, CNPPD1, CR1, CRBN, CTC1, CYLD, CYTH1, CYTH4, CYTIP, DCAF8, DEF6, DEFA1, DENND1C, DGKA, DHRS1, DIDO1, DOCK9, DPEP2, DTX4, DUS2, DUSP8, EIF1, EPHB6, ERAP2, ERO1B, EVI2B, FAM117A, FAM13B, FAM174B, FARP2, FBXL5, FCGR2B, FCMR, FHIP2B, FLNB, FLOT2, FMNL1, FOSB, FOXJ2, FOXN3, FOXO3, FXYD5, GADD45B, GAK, GALNS, GALNT10, GDF7, GLIPR1, GOLGA1, GPR65, GPRASP1, GPSM3, GRK5, GRK6, H1-10, HBP1, HDAC5, HEATR6, HECA, HERC5, HES1, HEXIM1, HGSNAT, HHEX, HLA-DOB, HLA-DQB1, HLF, ICAM3, IDUA, IER2, IER5, IFFO1, IKBKB, IL15, IL16, IL6, IL7, INF2, INPP5A, INPP5F, INPP5K, IQSEC1, IRS2, ISG20, ITGB7, ITSN2, JARID2, JMJD7-PLA2G4B, JUN, JUND, KAT2B, KCNQ1, KCTD13, KDM7A, KHNYN, KIF21B, KLF11, KLF6, KLF7, KLF8, KLF9, KMT5B, LAMA5, LDOC1, LMBR1L, LMBRD1, LPIN1, LRCH4, LTB, LTBP4, LY9, LYN, LYRM9, MACF1, MADD, MALT1, MAN1A2, MAN1B1, MAN2A2, MAN2C1, MARCHF1, MARCHF8, MARF1, MAST3, MAST4, MATK, MBD4, MBNL2, MBP, MEF2A, MEGF6, MICAL1, MINK1, MORC3, MPHOSPH8, MSRA, MTMR3, MTSS1, MX2, MXD4, MXI1, MYO18A, MYO9B, N4BP2L2, NBPF15, NCKAP1L, NCOA2, NCR3, NDE1, NDST2, NECAP1, NHERF1, NLRP1, NME3, NOTCH2, NR1D2, NR3C2, NR4A1, NR4A2, NT5E, NUAK2, OGA, OPN3, P2RY10, P4HTM, PACS2, PAOX, PARP8, PCSK7, PDE4B, PDE8A, PDP1, PELI2, PER1, PGAP3, PGGHG, PHF1, PHF21A, PIEZO1, PIKFYVE, PLCB2, PLEC, PLEKHA1, PLEKHM1, PPARD, PPP1R15A, PPP1R2, PPP2R5B, PRDM2, PRKCB, PRKCZ, PRKD2, PRR5, PSD3, PSD4, RABEP2, RAPGEF2, RARA, RASA2, RBMS1, REEP5, RER1, RESF1, RETREG2, RGL2, RGPD6, RGS2, RHBDF2, RIC3, RIN3, RNASET2, RNF125, RNF216, RORA, RREB1, RYK, S1PR1, S1PR4, SARAF, SCN3A, SCRN1, SECISBP2L, SESN1, SETBP1, SETD1B, SETX, SFMBT1, SH3BP5, SHFL, SIDT1, SIDT2, SIGIRR, SIK1, SIPA1L1, SLC12A6, SLC14A1, SLC25A28, SLC35E2B, SLC38A10, SNN, SNRK, SNRPN, SNX2, SNX3, SP100, SP110, SP140L, SPG11, SPINT2, SPSB3, SSPN, ST3GAL1, STARD5, STK10, SUB1, SUSD5, SYNE3, SYNRG, TAPBPL, TBC1D17, TBC1D5, TBC1D9, TENT5C, TGFBR2, TGOLN2, TLE1, TMC6, TMEM87A, TMUB2, TPP1, TRAK2, TREML2, TRIM38, TRIM44, TRIM8, TRIO, TSC22D2, TSPAN32, TSPYL1, UBA7, UBL3, UBR2, ULK1, USP15, USP20, USP3, USP4, VAMP2, VAV3, VILL, VPS13C, VPS37B, VPS9D1, WDR37, WDR45, WIPF2, WWC3, YPEL5, ZBP1, ZBTB20, ZBTB22, ZC2HC1A, ZC3HAV1, ZDHHC14, ZER1, ZFP36, ZFP36L1, ZFP36L2, ZNF14, ZNF211, ZNF222, ZNF224, ZNF226, ZNF264, ZNF274, ZNF276, ZNF329, ZNF350, ZNF394, ZNF419, ZNF688, ZNF821, ZNF862, ZRSR2, ZSCAN18, ZSWIM8
Column: 13073_2019_637_MOESM4_ESM.xlsx-Module_K-Symbol
Caption: expression profile (Additional file 1: Figure S5; for lists of genes, see Additional file **4**)  Lists of genes for each of the spot modules. (XLSX 256 kb)

Genes (340): ABCA5, ADCK2, AHI1, AHSG, AIG1, AK2, AKAP7, ALMS1, ALPK1, ANK3, ANKRD28, AP5Z1, APBA2, APBB2, APC, APOBEC3G, APP, AQP2, AQP6, ARG2, ARL17A, ASAP3, ATG16L1, ATP10B, ATP8B1, B4GALT1, BICD1, BTBD7, C1QTNF3, CA1, CACFD1, CACYBP, CASZ1, CCDC144A, CCDC9, CCNP, CD1A, CDH6, CDK11B, CDK13, CEP162, CEP250, CEP350, CEP41, CES3, CFAP69, CHD2, CLCN7, CMKLR2, CNOT4, CNTN1, CNTNAP2, COMT, CPN2, CPNE7, CPS1, CROCC, CRYGD, CSNK1G1, CSPP1, CYLC1, CYP1A2, CYP2A13, CYP2B6, CYP3A4, CYP3A5, CYP4A11, CYRIB, DALRD3, DAZ1, DBT, DCAKD, DIP2A, DMD, DMP1, DMTN, DMXL2, DNAAF1, DNAJC16, DST, DSTYK, EGR1, EIF1, EIF3K, EIF5B, ELAVL2, EMC10, ENGASE, ENTPD4, ERG28, ERN2, ERP44, ETV1, EXOC7, FAAP24, FABP2, FBLN1, FBXO11, FGFR1, FLCN, FOXG1, FOXP3, GABRA5, GABRB2, GAD2, GCNT4, GGCX, GH1, GJD2, GMEB2, GNAO1, GOLGA8N, GP6, GPR21, GRIK2, GRM2, GSE1, GTF2H2C, GTF2H3, GTPBP4, GYPB, H2AC13, H2AC15, H2BC15, H4C5, HAUS2, HAUS5, HCRTR2, HDAC9, HECW1, HEMK1, HIPK2, HMBOX1, HNRNPL, HOXB3, HOXD1, HPR, HRG, HSPB6, HTR1F, IFNA13, IFNA14, IFT22, IL36RN, IQCC, ITFG2, JMJD7-PLA2G4B, KCND3, KCNH6, KCNJ15, KDM4C, KIR2DL1, KLF12, KLHL24, KLK2, KMT2A, LAMA4, LAT2, LEF1, LMF1, LRRN3, LRRTM2, LTB4R, LYST, MAP1A, MAP2K7, MAP3K19, MAPKBP1, MAPT, MBD3, MBOAT2, MBTD1, MCF2, MISP, MMP16, MMP28, MOG, MORN1, MPO, MRPL57, MTHFR, MTMR9, MUC5AC, MYBPC3, MYH14, MYL1, MYL6, MYOD1, MYOZ3, MZF1, N4BP2L2, NALF2, NCR2, NECAB2, NEFL, NEK1, NEUROD1, NFASC, NHLH1, NKTR, NOD1, NOPCHAP1, NPIPB15, NPIPB3, NR2C1, NUDT11, NXPH4, OPRPN, OR1F1, P2RX1, PACSIN1, PADI1, PAIP2B, PAPOLA, PCDHB12, PCNX2, PDCL, PDE4C, PDPK1, PER1, PFDN4, PFKFB2, PGF, PHF3, PHLDA1, PIGO, PKD1, PKM, PLCB1, PNISR, PODNL1, POGZ, POLR1B, POM121, POU4F3, POU6F1, PPFIBP1, PPP3CA, PPP3R1, PRB2, PRDX2, PRKACG, PRKAR2A, PRR11, R3HDM1, RAB6B, RAG1, RALGPS2, RAPGEF3, RBM41, RIMBP2, RNF17, RPL13, SCD5, SCN10A, SEMA4G, SEMA6A, SERPINA10, SET, SF1, SFTPB, SH2B1, SH2D3A, SIGLEC6, SIRT5, SLC10A1, SLC15A1, SLC17A9, SLC30A3, SLC30A5, SLC35E1, SLC4A1, SLC4A4, SLCO1A2, SMC1A, SMC4, SPAG8, SPN, SPTAN1, SPTLC3, SRPK3, SRRM2, SRSF11, SRY, SUGP1, SUN1, SUPT20H, SYT13, TAF1D, TAOK1, TASL, TBC1D3B, TBXT, TCAF1, TCP11L1, TCTN2, TDRD1, TECPR2, TESK2, TFR2, THRA, TIGD6, TMEM212, TMEM63A, TMT1A, TNFRSF25, TNK1, TP53TG3, TRIM33, TRIM56, TRPM6, TRPV6, TSR1, UBE2D4, UBE2O, UGT2B15, UNC13A, USP34, USP7, VEZT, VPS13D, XRCC2, ZBED4, ZBTB20, ZC3H7B, ZNF136, ZNF155, ZNF160, ZNF236, ZNF331, ZNF337, ZNF362, ZNF451, ZNF556, ZNF587, ZNF611, ZNF639, ZNF669, ZNF701, ZNF835
Column: 13073_2019_637_MOESM4_ESM.xlsx-Module_L-Symbol
Caption: expression profile (Additional file 1: Figure S5; for lists of genes, see Additional file **4**)  Lists of genes for each of the spot modules. (XLSX 256 kb)

Genes (478): ABCA7, ABCD4, ABHD18, ADAM28, ADD3, AGBL2, AKAP17A, AKAP8, AKAP8L, AKAP9, ALG13, ANK1, ANKHD1-EIF4EBP3, ANKMY1, ANKRD11, ANKRD49, ANKZF1, APC, ARGLU1, ARHGEF18, ARHGEF7, ARID4A, ARPC4-TTLL3, ATF7IP, ATM, ATP2A2, ATP2B1, ATP8A1, ATXN7, BAIAP3, BAZ2A, BCL11A, BCL2, BICRAL, BLK, BLTP1, BPTF, BTAF1, C2CD3, C2orf68, CAMK1D, CAMK2G, CAPRIN2, CASP4, CATSPER2, CBFA2T3, CCDC69, CCDC93, CCNG2, CCNL1, CCNL2, CCNT2, CCZ1, CD22, CD24, CD40, CD44, CD79B, CDC42, CDK10, CDK11B, CDK13, CDK5RAP3, CELSR1, CEP290, CEP68, CFDP1, CHCHD7, CHD1, CHD7, CHD9, CLASRP, CLCN6, CLK1, CLK4, CLMN, CNTRL, COL4A3, COQ8A, COX16, COX4I1, CPT1B, CRCP, CREBBP, CSAD, CTRL, CXCR4, CYFIP2, DCAF1, DCLRE1C, DCP1A, DDHD2, DDIT3, DDX39B, DDX52, DENND4B, DENND5B, DEPDC5, DGLUCY, DIDO1, DIS3, DMTF1, DMXL1, DNAJC10, DNAJC16, DNPEP, DSTYK, DZIP3, EBLN2, EED, EFHC1, EIF3M, EIF4A1, EIF5, ELF2, ENOSF1, ENTPD4, EP300, EPM2AIP1, EZH1, EZR, FAABTP, FAM193B, FAN1, FASTKD2, FBXO11, FBXO16, FBXO42, FBXO9, FCHSD2, FCRL2, FGD2, FNBP4, FOXO1, FUBP1, GABBR1, GABPB1, GALNT3, GARRE1, GATAD1, GGA1, GGA2, GIT2, GNB5, GOLGA6L10, GOLGA8A, GON4L, GPATCH8, GPR21, GSDMB, H3-3B, HAUS3, HBS1L, HECTD4, HERC1, HEXA, HNRNPA1, HNRNPA3, HNRNPD, HNRNPDL, HNRNPH1, HSPBAP1, HTR2A, HTT, IDS, IFRD1, IFT27, IKBKB, IKZF1, ILF3, ING3, ING4, INPP5E, IPO9, IRAG2, ITFG2, ITPR3, JMJD1C, KAT6B, KCTD13, KDM4B, KDM4C, KDM6B, KLF6, KLRK1, KMO, KMT2A, KMT2B, KPNA4, L3MBTL1, LARS1, LDAH, LHPP, LONP2, LRIG2, LRRC14, LRRFIP1, LUC7L3, LY86, MAML1, MAN2A2, MAP3K4, MAP3K9, MAP4K4, MAPK8IP3, MARCHF6, MBD4, MCTP2, MDM2, MED6, METTL3, METTL8, MFHAS1, MGAT5, MIA2, MKRN1, MLXIP, MMD, MRNIP, MRPS11, MYCBP2, MZF1, N4BP2L2, NAA16, NACA, NCOA3, NDST2, NDUFA5, NDUFB8, NFATC1, NFATC2IP, NFATC3, NFX1, NKTR, NPIPA5, NR2C1, NUMA1, NUP210, NUP58, NXF1, OFD1, OGT, ORAI2, OSBPL10, OSER1, PABPN1, PAN2, PARP6, PCBP2, PCGF3, PCIF1, PCNX1, PCYOX1L, PDCD4, PDS5B, PELI1, PHC1, PHF20, PHF20L1, PHIP, PHKB, PHLPP2, PIAS1, PIGB, PILRB, PIP5K1B, PKIA, PKM, PKN2, PLA2G6, PLAG1, PLEKHF2, PNISR, PNN, PNOC, POLI, POU2F1, PPIA, PPP2R5C, PPP3CC, PPP4R3A, PPP6R2, PRDM2, PRDM4, PRKRIP1, PRP4K, PRRC2B, PSMD11, PTCD2, PTK2B, RAB11FIP2, RABEP2, RABGAP1L, RABL2A, RACK1, RALGAPA1, RALGPS1, RANBP10, RAPGEF6, RASA4, RASGRP2, RB1CC1, RBBP6, RBM15, RBM19, RBM26, RBM38, RBM4, RBM5, RBM6, RNF10, RNGTT, RPL10, RPL17, RPL23, RPL37A, RPS6KA5, RSRP1, RUBCN, RUFY3, SCAF4, SCAI, SDR39U1, SEC31B, SECISBP2, SEL1L3, SENP6, SETD2, SETD4, SETD5, SFI1, SFPQ, SFSWAP, SGSM2, SGSM3, SH2B1, SIK3, SIN3B, SIT1, SIVA1, SKP1, SLC15A2, SLC25A37, SLC2A11, SLC6A16, SLC9A8, SMAD3, SMCHD1, SMIM7, SND1, SNRK, SNRNP200, SNX1, SON, SORL1, SPEN, SPG7, SRRM2, SRRT, SRSF5, SRSF6, SRSF7, ST3GAL2, STK17B, STX16, SUCO, SUGP2, SURF1, SWAP70, SYNE1, SYNE2, SZT2, TAF1C, TARBP1, TBC1D2B, TCF25, TCF3, TENT4A, TIMELESS, TMEM131L, TMEM156, TMEM260, TMEM80, TNK2, TNRC6B, TOB2, TP53BP1, TRA2A, TRAF3IP3, TRAK1, TRAPPC10, TRAPPC2, TRIM13, TRIM33, TRIM52, TSPYL2, TTC13, TTC17, TTC3, TTC9, TTF1, TTN, TUT4, UBE2I, UBXN1, UBXN7, UCKL1, UGT8, UPF3A, UROD, USP34, USP48, USP6NL, USP7, USPL1, VAMP1, VAMP4, VCPKMT, VPS13A, VPS13D, WASHC4, WDR33, WDR48, WDR6, WNK1, WSB1, YJU2B, ZBED5, ZBTB10, ZBTB18, ZBTB25, ZBTB40, ZBTB43, ZDHHC17, ZFC3H1, ZHX2, ZKSCAN1, ZMYM2, ZMYM5, ZMYND8, ZNF10, ZNF117, ZNF12, ZNF148, ZNF165, ZNF224, ZNF26, ZNF266, ZNF280D, ZNF292, ZNF3, ZNF34, ZNF395, ZNF43, ZNF430, ZNF44, ZNF451, ZNF500, ZNF506, ZNF512B, ZNF529, ZNF551, ZNF562, ZNF573, ZNF587B, ZNF652, ZNF665, ZNF692, ZNF783, ZNF814, ZNF83, ZNF839, ZNF91, ZSCAN12, ZSCAN18, ZXDA, ZXDC, ZZEF1
Column: 13073_2019_637_MOESM4_ESM.xlsx-Module_M-Symbol
Caption: expression profile (Additional file 1: Figure S5; for lists of genes, see Additional file **4**)  Lists of genes for each of the spot modules. (XLSX 256 kb)

Paper: PMC6492344
